Gene lists read by software from the paper's tables and supplementary files (Rummagene). Names were converted to human gene symbols, whatever the organism studied; row order is not kept.

Genes (44): CCL17 CCL2 CCL20 CCL21 CCL3 CCL4 CCN2 CCR2 CCR6 CD4 CD52 CD80 CD83 CD86 CD8A CXCL1 CXCL10 CXCL11 CXCL14 CXCL3 CXCL9 CXCR3 CXCR4 ESM1 HAS2 HMOX1 HP ICAM1 IL10 IL17A IL18 IL2 IL22 IL23A IL4 IL6 KLRB1 KLRK1 MMP9 PDGFA SELE SELP XCL1 XCR1
Column: mmc1.docx-0-timepoint

Paper: PMC12178338
